Paper: PMC3481126
Source: Rummagene, which extracts columns of genes from supplementary tables. Genes are given as human symbols even where the study used another organism, and not in the table's order.

Column: cddis2012138x1.xls-Sheet1-Unnamed_0
Caption: Click here for additional data file
Genes (11): ASPN, CCNG2, FLCN, GADD45A, HOXC5, NR1D1, NUPR1, PDK4, TP53INP1, TXNIP, ZNF622
